Paper: PMC12308635
Source: Rummagene, which extracts columns of genes from supplementary tables. Genes are given as human symbols even where the study used another organism, and not in the table's order.

Column: mmr-32-04-13625.nxml-Table_I-Gene_name
Genes (6): GAPDH LDLRAD4 MDM2 NUPR1 SP1 WSB2
